Gene lists read by software from the paper's tables and supplementary files (Rummagene). Names were converted to human gene symbols, whatever the organism studied; row order is not kept.

Genes (8): ALG6, ALG8, ALG9, DDOST, DHDDS, MPDU1, STT3A, TNKS
Column: 13023_2016_Article_468.nxml--Gene
Caption: ALG6 variant was detected but filtered out because it occurs at a frequency of **2**  .Glycosylation or dolichol related genes with mutated allelesDHDDSc.441-24A > G (p.C148EfsX11)TNKSc.899-16362A > TALG8ALG9DDOSTMPDU1ALG6STT3A

Paper: PMC4919849
